Source: Rummagene, which extracts columns of genes from supplementary tables. Genes are given as human symbols even where the study used another organism, and not in the table's order.

Genes (6): ARG1 ASL ASS1 CPS1 NAGS OTC
Column: v1.xml-Table_1-Gene_symbol

Paper: PMC3594356
